Source: Rummagene, which extracts columns of genes from supplementary tables. Genes are given as human symbols even where the study used another organism, and not in the table's order.

Genes (20): KRT1, LYZ, PRSS1, CTSG, KRT10, CAT, LTF, CALM1, PRTN3, S100A9, SH3BGRL3, MPO, S100A12, TALDO1, ANXA3, S100A8, LCN2, AZU1, CAP1, ELANE
Column: jciinsight-11-203856-s188.pdf-0-Genes

Genes (18): ANP32A, MYH9, APEX1, LCP1, RNASE2, FLNA, MSN, S100A6, ANXA5, BASP1, PPIA, ALDOA, GYG1, PLBD1, TMSB4X, HP, PPIB, ACTN1
Column: jciinsight-11-203856-s188.pdf-1-SH3BGRL

Genes (21): KLK11, NCF2, HSPA1A, ZYX, IQGAP1, CTSS, OLFM4, GDI2, HSPA8, PARK7, ARHGDIB, TCN1, A2M, ANXA1, WIPF1, RAB7A, HSPA5, COL9A1, MMP9, VCL, SERPINC1
Column: jciinsight-11-203856-s188.pdf-2-Unnamed_0

Genes (22): HDGF, MGAM, LMAN2, EPX, RAB11B, LMNB1, WDR1, COTL1, KRT2, RAP1A, GPI, NPC2, RNASE3, CHIT1, CAMP, DBI, ITGB2, LSP1, MNDA, KRT9, ANXA6, PSTPIP1
Column: jciinsight-11-203856-s188.pdf-3-S100A4

Genes (21): HPX, SRSF3, PLEK, B2M, GDI1, SERPINB1, KERA, PEBP1, KRT14, ANXA4, ANP32B, VPS26A, RAB1A, S100A11, GSN, DNM2, RNASET2, PYCARD, C3, ARHGDIA, DDB1
Column: jciinsight-11-203856-s188.pdf-4-ALB

Genes (21): TLN1, STOM, CD177, GLO1, CYBA, S100P, BST1, SAFB2, EIF4B, GGCT, NEDD8, PGD, FCGR3B, CANX, RPIA, PRG2, ORM1, HPGD, FN1, DPP3, WAS
Column: jciinsight-11-203856-s188.pdf-5-Unnamed_0

Genes (16): EFHD2, CALR, SLC35A5, CTBS, APEH, CYCS, HNRNPUL2, KRT5, QDPR, YWHAE, HNRNPA2B1, SRSF2, LAMP2, HBA1, SERPINA1, CHI3L1
Column: jciinsight-11-203856-s188.pdf-6-Unnamed_0

Genes (14): PFN1, CLC, HNRNPA1, PTTG1IP, MIF, APOA1, SUB1, H4C1, CSTB, HMGB2, YWHAZ, LDHA, COL1A1, HSP90AB1
Column: jciinsight-11-203856-s188.pdf-7-ALDOC

Genes (14): ARHGEF1, CUTA, ENO1, VIM, CSTF3, FKBP1A, CREG1, GANAB, HYDIN, EIF3A, TXNRD1, ARHGEF19, TOLLIP, ARHGAP25
Column: jciinsight-11-203856-s188.pdf-8-GALNS

Genes (17): LASP1, SPRR2E, CRYZ, CYBB, ITIH2, KCTD12, ADK, PZP, LSM8, SIRPA, STMN1, NSF, ACYP1, PTMA, CORO1A, FBP1, TP53I3
Column: jciinsight-11-203856-s188.pdf-9-H2AC6_H2AC7_H2AJ_H2AW

Genes (18): FMNL1, OGFR, TRIR, TGM3, P4HB, CEACAM8, MYDGF, HEPH, NME1, PLPBP, UBE2I, MSRA, CTSZ, ITGAM, PGLYRP1, MLEC, GNS, HCLS1
Column: jciinsight-11-203856-s188.pdf-10-GLOD4

Genes (19): TXN, HNRNPF, TSPO, PTPRK, GSR, FCAR, KHSRP, CPPED1, RAD23B, MYO15A, LMNB2, CTSD, MMP8, AGL, RAB18, CD47, RAP1B, TFIP11, VTN
Column: jciinsight-11-203856-s188.pdf-11-NCL

Genes (9): DNAJA2, GCHFR, FLNB, PPIL1, EIF6, LSM3, APOBR, CSTA, SSBP1
Column: jciinsight-11-203856-s188.pdf-12-USP17L10_USP17L11_USP17L12_USP17L13_USP17L15_USP17L17_USP17L18_USP17L19_USP17L20_USP17L21_USP17L22_USP17L24_USP17L3_USP17L5

Genes (20): RAB11FIP1, PSAP, HMGN1, LSM7, PGK1, PRDX1, STX7, LDHB, KPLCE, SPTAN1, SLC2A3, VASP, GRB2, HSP90B1, CALML5, GGH, PPP6R1, HMGB1, DIAPH1, HNRNPK
Column: jciinsight-11-203856-s188.pdf-13-Unnamed_0

Genes (17): HSPA4, QPCT, ACYP2, CPNE2, CRISP3, CAPG, FBP2, GAPDH, IL1RN, SPTBN1, UFD1, SNRPD3, GLIPR2, G6PD, PTPRJ, YWHAG, ALAD
Column: jciinsight-11-203856-s188.pdf-14-Unnamed_0

Genes (16): PKM, LCP2, ZW10, HSPE1, CCP110, PRDX6, GBE1, HMGN2, PRKCB, RAC2, SLC25A24, EEF1D, AIF1, CAPZA1, ACTN4, FCGR3A
Column: jciinsight-11-203856-s188.pdf-15-Unnamed_0

Genes (12): NAMPT, RCSD1, LTA4H, PIK3R1, HNRNPA3, ALYREF, HNRNPH1, USP1, PDCD10, XPNPEP3, APMAP, SFPQ
Column: jciinsight-11-203856-s188.pdf-16-BANF1

Genes (14): HEBP2, PPP6C, ATP10B, AIMP1, GGACT, GSTP1, SRRT, GPD2, SORL1, VAV1, MARCKSL1, CLINT1, ALOX5AP, SNRPD1
Column: jciinsight-11-203856-s188.pdf-17-DLST

Genes (15): HNRNPM, PGAM1, PPP4C, MICAL3, DNAJA1, FABP5, CUTC, STMN2, ANP32E, PYGL, NHLRC3, SPATA24, SERPIND1, CD53, GNAI2
Column: jciinsight-11-203856-s188.pdf-18-SNRNP200

Genes (17): TREM1, HNRNPC, HSP90AA1, THYN1, KRT77, PTPN6, STIP1, SRSF4, NPEPPS, SDCBP, CFI, LSM6, LSM4, NSFL1C, FERMT3, TAGLN2, ANXA2
Column: jciinsight-11-203856-s188.pdf-19-TPM3

Genes (13): PSMA8, VPS4A, FCN1, KRT6A, LRRFIP1, SH3KBP1, SNRPD2, CASP14, ARPC4, HCAR3, SUMO4, DSP, PRDX3
Column: jciinsight-11-203856-s188.pdf-20-PHGDH

Genes (18): AP1B1, CTSH, CR1, FGD6, FNBP1, PLCG2, FLII, USP14, SERPINB8, CD63, ATP5F1D, SF3A1, HP1BP3, GCA, BAG6, AGA, PDS5B, RPS7
Column: jciinsight-11-203856-s188.pdf-21-RAB6C_RAB6D

Genes (17): LYN, RCC2, NUTF2, PRAM1, HVCN1, HSPA9, CAST, PLEC, ARAP1, PPP3CA, TUBA1B, TCEAL3, NQO2, EHD1, BKGD, COL1A2, LITAF
Column: jciinsight-11-203856-s188.pdf-22-Unnamed_0

Genes (16): RETN, ILF3, RALB, FASN, LILRB2, GRN, PTX3, LSM2, CEACAM6, WARS1, CLIC1, HBB, CBX3, CELF2, CPNE3, PIP4P2
Column: jciinsight-11-203856-s188.pdf-23-Unnamed_0

Genes (16): DYSF, LBR, RAB1B, SMARCA2, ARL8B, RAP2B, ENPP4, PDE6D, TXNDC17, VNN2, COL11A2, SYNGR2, PLG, ITIH4, EPDR1, SLC16A3
Column: jciinsight-11-203856-s188.pdf-24-Unnamed_0

Genes (18): CCDC88C, MCEMP1, MYO9B, LZIC, TKT, ICAM3, RHOG, EEF1A2, GPX4, PPIL3, MYL12B, SRRM1, DMRTA2, QSOX1, PON3, TPI1, AHNAK, MYL6
Column: jciinsight-11-203856-s188.pdf-25-RNF167

Genes (17): SGTB, PDLIM5, NIPSNAP3A, CAPN1, MANF, HRNR, PRDX4, EEF1G, SRSF6, ABCA12, LGALS3BP, PDS5A, CERT1, BIN2, TUBB, MYADM, ACTG2
Column: jciinsight-11-203856-s188.pdf-26-CAPZB

Genes (18): PDIA4, HDGFL2, LAMP1, TPK1, PARVG, SUPT16H, ARPC1B, DDX1, NINL, MYG1, CP, SASH3, PSMA1, HYOU1, HMGB3, EEF2, SMIM24, CRKL
Column: jciinsight-11-203856-s188.pdf-27-Unnamed_0

Genes (14): RPN1, PGM1, RPS2, LGALS7, LRG1, HLA-B, H6PD, STX3, ADSS2, PLAA, TSN, UGP2, TXNDC5, A1BG
Column: jciinsight-11-203856-s188.pdf-28-RAB5B_RAB5C

Genes (17): SUPT5H, SELL, SUMF2, CFB, ANXA11, CEACAM1, PDIA3, HSPD1, SVIL, PPP3R1, IGF2R, PECAM1, TGOLN2, EIF4A1, ACLY, PDCD6IP, NUDT3
Column: jciinsight-11-203856-s188.pdf-29-UBE2L3

Genes (15): CLEC4D, PDLIM2, DCUN1D1, HLA-A, SYNCRIP, TMOD3, ADGRE3, MAP3K3, PPIF, VDAC1, DEF6, KRT18, IQGAP2, MDH2, SLC15A4
Column: jciinsight-11-203856-s188.pdf-30-DNAJC8

Genes (18): EZR, FH, ECI1, BRD4, DDOST, BLMH, SIRPB1, PSAT1, PEPD, EEA1, KIF27, DNAJC5, SCRN2, RAB27A, BPI, GOT1, ARID3A, PSMA6
Column: jciinsight-11-203856-s188.pdf-31-Unnamed_0

Genes (17): PITHD1, HPRT1, ASS1, ATP5F1B, NMNAT1, GLRX, NUCKS1, HARS1, HNRNPL, F5, RAD23A, STBD1, THBS4, NPM1, RDX, P2RY13, ARG1
Column: jciinsight-11-203856-s188.pdf-32-Unnamed_0

Genes (13): CLEC12A, ARHGEF18, NCSTN, HNRNPR, H2AZ2, EIF3J, FBXO6, CNKSR3, FKBP2, SERPINB10, NCK2, DNAJB1, CD33
Column: jciinsight-11-203856-s188.pdf-33-CXCL8

Genes (19): EPRS1, FKBP4, MYCBP2, ACTR2, LST1, TNC, PLTP, ARSB, SMARCC2, ENOPH1, CPS1, F2, RBBP5, AZGP1, ERH, FAHD1, LGALS1, HNRNPU, COPB1
Column: jciinsight-11-203856-s188.pdf-34-IGKV2D-29

Genes (13): IQGAP3, LHPP, SF3B2, ASAH1, SERPINF1, VPS26B, USP8, CAMK2G, SLC25A5, HDGFL3, ESYT1, IFI16, HNRNPUL1
Column: jciinsight-11-203856-s188.pdf-35-CCT8

Genes (19): RPL37A, PSMC3, PTPRC, REL, PPP1R12A, PDCD6, APOOL, SOD1, YBX1, HNRNPD, PPP2CA, CYRIB, PLXNC1, CDC50A, SLC17A5, RNPEP, SNRPE, SLC25A3, ERP29
Column: jciinsight-11-203856-s188.pdf-36-DCD

Genes (19): SIRPB1, KPRP, HADH, HYI, MCU, COL3A1, ACIN1, DTD2, RAVER1, NIT2, LTB4R, CYP4F3, PCNA, CASP3, CSK, CFL1, ARF5, TMPO, NCF4
Column: jciinsight-11-203856-s188.pdf-37-PRKDC

Genes (18): SEPTIN7, KRT17, DSC1, CLEC5A, PDIA6, CKB, CAPZA2, MARCKS, PTBP1, ANXA7, NIT1, BSG, EIF2S1, APOB, COL9A3, PLEKHO2, ACADVL, GNAS
Column: jciinsight-11-203856-s188.pdf-38-PNP

Genes (15): KRT16, PCBD1, XRCC6, SPN, HAAO, PSMA3, PSMB6, JUP, PLAU, ALDH18A1, ANPEP, SLC38A10, CCT7, MTHFD1, EXOC2
Column: jciinsight-11-203856-s188.pdf-39-TBCA

Genes (18): PHB1, CASP6, GYS1, ALOX5, GLB1, C19orf38, CRK, TOMM40, MACROH2A1, DHX15, TUBA1C, JPT1, OSBP, DDX46, RRBP1, VDAC2, SRSF5, AKR1E2
Column: jciinsight-11-203856-s188.pdf-40-RPS3

Genes (15): RAB21, SNRPA1, SCYL3, TOM1, MYLK, CYFIP2, GMIP, PCK2, ERO1A, C5, DNAJB6, CD55, TIAL1, OXCT1, LMNA
Column: jciinsight-11-203856-s188.pdf-41-Unnamed_0

Genes (13): DENR, ACAD9, LPCAT2, RNF213, FLG2, RNH1, ASL, SHMT2, ARHGAP30, ALPL, MAT2A, LRCH4, NUDT1
Column: jciinsight-11-203856-s188.pdf-42-IMPDH2

Genes (17): H1-10, USP7, PACSIN2, ATP1A1, AKR1A1, RBKS, NAA10, RELA, CAD, FCER1G, RPL9, FIS1, SEC11A, RAN, EML2, KCNAB2, RIN3
Column: jciinsight-11-203856-s188.pdf-43-Unnamed_0

Genes (17): RPS15A, NDUFS8, MAN2B2, FTL, RPS24, CYSTM1, DSG1, TROAP, HAL, MOSPD2, CALML3, CC2D1A, SCCPDH, MYO18A, ECH1, RPLP0, WDR5
Column: jciinsight-11-203856-s188.pdf-44-PGP

Genes (17): HADHA, SF1, DNAH3, PSMA5, PAFAH1B2, DOCK2, CUL3, RPL12, SLC3A2, MIX23, FRRS1, IDH1, RANBP3, RPLP1, KIAA1586, SYNE1, EPS15L1
Column: jciinsight-11-203856-s188.pdf-45-CPQ

Genes (18): SPRYD3, ENO3, ARPC2, RPL4, H1-0, G3BP1, PSMD5, SOD2, OXSR1, SERPINA11, ITM2B, RPSA, RBP4, GUSB, ATP5F1A, CS, HSD17B10, PDCD4
Column: jciinsight-11-203856-s188.pdf-46-HNRNPAB

Genes (17): ERAP1, ITIH1, IMMT, UBA1, VAT1, PCBP2, SFN, LONP1, RPL7, SF3A3, ALOX12B, HBD, PREP, APIP, RPS3A, TSLIG1, XRCC5
Column: jciinsight-11-203856-s188.pdf-47-Unnamed_0

Genes (10): RPN2, RP2, NFASC, IGSF6, TMEM192, BRIX1, SHROOM2, GSTO1, TFRC, RPL23
Column: jciinsight-11-203856-s188.pdf-48-Unnamed_0

Genes (36): AKT2, SIGLEC14, MTOR, ITGB2, AKT1, CLEC6A, TLR7, PTAFR, SELPLG, PIK3CA, TNF, SELP, ITGAM, RIPK3, MPO, CYBB, MMP9, TLR8, TLR4, ELANE, DNASE1, MAPK1, KCNN3, TLR2, ATG7, MAPK3, CSF3, IL6, IRAK4, CTSG, F3, HMGB1, IL1B, PADI4, RIPK1, ENTPD4
Column: jciinsight-11-203856-s190.xlsx-Figure_3D-GeneName

Paper: PMC13596722
